Gene lists read by software from the paper's tables and supplementary files (Rummagene). Names were converted to human gene symbols, whatever the organism studied; row order is not kept.

Genes (290): AADAT ABCC6 ABCD2 ABI3BP ADPGK ADPRHL1 ADRA2C AGL AGT AKR1A1 AKR7L ALG11 ALOX5 AOC3 ARHGAP10 ARSG AS3MT ASAH2 BAIAP2L1 BAIAP2L2 BDP1 BGN BIN2 BLNK BMP1 BZW2 C1orf116 C1orf174 C20orf173 C3 C5 C9 CA10 CACNA1S CACNG6 CARD9 CARF CCDC146 CCDC149 CCKAR CD34 CDCA5 CELA1 CELSR3 CFB CHDH CLCN1 CLCN2 CLEC4F CNGA3 COL6A3 CRYAA CRYGD CYP1B1 CYP27C1 CYP2C18 DAAM2 DBNDD1 DECR1 DES DHRS7C DLX6 DNAI1 DNAJB1 DNAJC4 DORIP1 DRC11 DZIP1L E2F3 ELF3 ELK3 EMILIN3 EPHA6 EPPIN EPS15L1 ESD ESM1 EXOC3L2 EXOC3L4 FAM124B FBN2 FERMT3 FES FGA FGB FHAD1 FHIP2B FOXL2 FTSJ1 G6PD GALC GBE1 GDAP1L1 GDPD2 GEMIN7 GFPT2 GJE1 GLRB GPALPP1 GPR35 GRHL2 GRM8 H2BC21 HAPLN1 HEATR5B HEBP2 HES1 HES4 HOXD10 HOXD12 HPSE HSDL1 HSF4 HSPA2 IFIH1 IGFBP6 IGSF22 IL12RB1 IL2RB INTS8 IQUB IRF9 ITGA6 ITM2C ITPRID2 KATNIP KCNJ13 KCNMB1 KCP KCTD12 KITLG KLHL13 KREMEN1 KRI1 KSR1 LAPTM4A LDAH LDLR LIAS LIMCH1 LIMK1 LIPG LMF2 LMOD1 LPAR6 LPCAT1 LPCAT2 LPGAT1 LPL LRRC8E LSM5 LSP1 MAN2B2 MANEAL MAOB MAP9 MCOLN3 MFSD2A MGAT2 MIMS1 MIOX MLST8 MME MOCS2 MOXD1 MPZL2 MRRF MYDGF MYLK4 NAB1 NAB2 NADK NDUFA9 NDUFB6 NELL1 NGEF NOXO1 NSDHL NUCB2 NXPE3 OGDHL OLFML2B OLIG3 OSBPL7 PCDH8 PIGF PIGN PKP2 PLA2G3 PLEKHD1 PLOD2 PMS2 PPFIBP2 PPP4R4 PRLR PSMD14 PTPN6 QRICH1 RAB32 RAB7A RABAC1 RALA RASA2 RFFL RGS2 RGS3 RIN1 RMC1 RNF13 RPGR SCAMP5 SCG5 SEC14L2 SEC62 SERHL2 SERPIND1 SH2D1B SH3RF1 SHFL SLC12A7 SLC13A2 SLC16A12 SLC16A9 SLC25A35 SLC30A10 SLC35B4 SLC4A2 SLC6A19 SLC71A1 SLC71A2 SLC7A13 SLCO1C1 SMARCD2 SMTNL2 SNED1 SP1 SPEF2 ST8SIA4 STARD8 STIM2 STX11 STYK1 SVOPL SYCP2 SYT17 SZT2 TAB2 TBC1D1 TBCK TECTA TEX47 TFEB TFRC THAP6 THRA THRAP3 THUMPD3 THYN1 TIMM21 TMEM14A TMEM184C TMEM240 TMLHE TNFRSF1B TNS2 TP73 TRAF4 TRDN TRPM1 TRPM4 TTC4 TULP2 TYW1 UBALD1 UBTD1 UNC45B URB2 URGCP UROC1 VIL1 VRK2 WDR48 ZBTB39 ZBTB43 ZCCHC14 ZDHHC20 ZFR2 ZNF32 ZNF668 ZNFX1
Column: 41598_2020_72750_MOESM3_ESM.xlsx-Sheet1-Unnamed_2
Caption: Supplementary Table

Genes (300): ABCA4 ABLIM2 ACBD4 ACOD1 ACP2 ACSS1 ADAT1 ADRB3 AIPL1 AK7 ALDH9A1 ALG2 ALPK3 ANKRD24 ANKRD50 ANO2 APOB APOO ARHGAP4 ARL4C ARSI ASMT ATAD5 ATG101 ATP1B3 B9D1 BAIAP2L2 BBS5 BCL2L12 BLOC1S2 BNIPL BOK BORCS7 BTBD3 C19orf53 C1QTNF9B C1orf174 C3 C4orf33 C8orf34 CABP7 CACNA1E CACNA1F CACNA2D4 CADM2 CBLIF CCNB3 CEBPB CFAP263 CFB CFI CHCHD5 CHRNB3 CHRNG CISH CLDN23 CLIP1 CNGA4 CNOT7 COG2 CRNN CRYGD CRYZL1 CTSL CYP2C8 DDTL DECR2 DHRS2 DHRS7B DNAH5 DNAJC12 DNAJC25 DPP4 DRC7 ECI1 EFNA3 EIF2A EPS8L1 ERICH1 ESD FAH FAM110A FAM174C FAM204A FAXDC2 FBXO43 FETUB FGF20 FGL2 FKBP11 FKBP1B FKBPL FMOD FNDC4 FOSL1 FRMD3 FRMD5 G2E3 GALNT18 GINS4 GJE1 GLB1L2 GLS GLTPD2 GNG11 GPC2 GPC3 GPC5 GPX1 GRIK4 GRTP1 GUCY2C H3-4 HDAC9 HDHD3 HEG1 HELT HGSNAT HIGD1B HMBS HMG20B HMGCL HNRNPA3 HOOK2 HSF2 HSPB8 HSPBP1 HTRA1 HYAL1 IER2 IFT56 IGFBP2 IL1B IL20RA INTS14 IRF8 ISCA1 ITGB7 ITIH1 KCNT1 KCTD12 KDELR3 KDF1 KERA KICS2 KYAT1 LAG3 LARS2 LINS1 LPAR1 LRRFIP1 LSM1 LSM5 LTB4R LYVE1 MAP3K2 MARCHF3 MCTP1 METTL22 METTL2A METTL6 MGST1 MKKS MMAA MMUT MOCS2 MPEG1 MRPL1 MSTO1 MTERF4 MTMR1 MTX3 NAA40 NEK2 NELL1 NEU3 NKAIN2 NLE1 NNMT NRDC NSMCE1 NTMT1 NTNG1 NUBPL NUFIP1 OC90 OGFOD1 OGG1 OSBPL7 OSR2 PANX1 PASK PCDH15 PCDH8 PDE1A PDE6D PHEX PIGK PIGL PIP4P1 PITHD1 PMEPA1 PNKP POLR3C POLR3E POU4F1 POU4F2 PPP1R1C PRKN PRR16 PRRC1 PRTG PSTK PTK2B PTPMT1 PTPN6 PTPRM RAB26 RAMP2 RASA2 RASSF4 RBMX2 RFESD RND1 RNF144A RNF34 ROCK2 RPAP2 RPP38 S100A16 SAMD10 SAMD4B SCARB1 SCRT1 SEC22B SEPHS1 SERINC4 SERPINB1 SEZ6 SFRP1 SHISAL1 SIMC1 SLC13A4 SLC16A8 SLC17A7 SLC24A4 SLC35F1 SMC1A SMIM14 SMPD4 SNAP23 SNCG SNTG2 SPAG1 SPON1 SPRYD7 SPTSSA SQOR STRA6 STX2 SULT2B1 SYNGR3 SYT16 SYT9 TAMM41 TBX18 TDO2 TDRP TENT5A THAP12 THSD7B TM4SF18 TMEM175 TMEM179 TMEM18 TMEM200B TMEM219 TMEM237 TMEM240 TMEM53 TNNT1 TOE1 TOR2A TPMT TRAF2 TRAF4 TRIQK TSPAN2 TSPAN3 UNC5C VEZT VIL1 VPS36 WDR48 WIPF3 XAF1 ZCCHC4 ZMAT3 ZNF22 ZNF366
Column: 41598_2020_72750_MOESM3_ESM.xlsx-Sheet1-Unnamed_5
Caption: Supplementary Table

Genes (702): ABCB6 ABCC11 ABCD3 ABHD11 ACHE ACMSD ACOD1 ACSS1 ADAM8 ADGRD1 ADGRL2 ADK ADSL AGFG1 AGL AIMP1 AKR1B1 ALG8 ALKBH2 ALKBH4 ALOX5 ALPK3 AMACR AMDHD1 AMDHD2 AMPD1 AMPD3 ANAPC1 ANAPC2 ANKRD24 ANO9 ANXA5 AP5S1 APOB APOD APOE AQP7 ARHGAP21 ARHGAP45 ARHGAP9 ARHGEF19 ARHGEF28 ARL13B ASCL2 ASMT ATAD1 ATAD3B ATP13A1 ATP6V0A2 ATP8A1 B3GALNT1 B3GALNT2 BABAM2 BAG2 BAIAP2 BAIAP2L1 BBS1 BBS4 BCAN BCAP29 BCL2L13 BCL2L14 BMF BOC C10orf88 C6 C9 CACNA1D CACNA1H CACNA1I CACNA2D2 CADM2 CALB1 CALCB CALHM2 CALN1 CAPN3 CARD9 CARNMT1 CBX4 CBX7 CCDC136 CCDC149 CCT2 CD48 CD68 CD7 CDCA8 CDH23 CDK19 CENPN CEP152 CEP19 CES3 CFAP43 CFAP57 CFB CFTR CHCHD4 CHGA CHP1 CHRNB3 CHRNG CHURC1 CIP2A CISD2 CLCN7 CLEC4F CLPB CMC2 CMYA5 CNNM2 CNTN1 COMMD3 COMMD6 COPE COPS5 COQ7 COQ9 CORO1A CORO2B CORT COX11 COX16 COXFA4L2 CP CPAP CPNE4 CPNE7 CPS1 CPXM1 CRISPLD1 CRLF1 CSMD3 CTC1 CTSL CWF19L1 CXXC4 CYBC1 CYGB CYP26A1 CYP2C18 DARS2 DBF4B DBNDD2 DCAF4 DCAKD DCP2 DDX31 DDX4 DEAF1 DENND6A DNAAF11 DNAAF4 DNAH1 DNAH11 DNAI1 DNAJB14 DNER DNMT3L DPH5 DSE DUOX1 DUSP1 E2F1 EBF1 ECE1 EEF2KMT EFNA2 EGFL7 EGFR ELOC ELOVL6 ENKUR ENTPD6 ENTREP2 EPS8L3 EPYC ERBB4 ESM1 ESYT1 EXT2 F11R F13B F5 FAM110C FAM234B FAM3A FANCI FAXDC2 FBN2 FBXO21 FBXO28 FBXO30 FBXO5 FGA FGF11 FGF12 FGG FKBP5 FLRT2 FLT4 FMN1 FN1 FNDC1 FOSL1 FOXA2 FOXRED2 FUCA2 FZD5 G6PD GABRR2 GALNT1 GALNT4 GASK1A GCHFR GEMIN2 GFRA1 GFRA4 GIMAP2 GINS3 GLCE GNL3L GPC1 GPI GPR135 GPR137C GPR153 GRAMD1C GRB14 GREB1 GRIA1 GRIA3 GRID1 GRIK1 GRM1 GRM5 GRM8 GSS GTF2H5 GTSF1L GUCA1A H1-7 H2BC21 H6PD HACL2 HAX1 HDAC9 HDHD5 HELB HERPUD1 HHAT HIF1A HIKESHI HLA-C HMGA1 HMGCR HMX2 HOXA11 HOXB5 HPSE2 HSPB8 ICAM3 ICMT IFFO2 IFT52 IGLON5 IGSF5 IL33R IMPG2 INHBA INKA1 INPP5D INPP5J IPO4 IQUB IRAK3 IRF9 ITGB8 ITM2B JKAMP KCNA4 KCNC2 KCNJ6 KCNN1 KCNN2 KCNQ5 KERA KIFAP3 KITLG KLHL40 KRABD1 KREMEN1 L3MBTL2 LAG3 LAMA2 LAPTM4A LARS1 LCTL LEPROTL1 LHPP LIAS LIG4 LIMK2 LIMS1 LMF2 LNPK LPAR3 LPCAT4 LPIN1 LPIN3 LRATD2 LRGUK LRIG3 LRRC39 LRRN3 LYPLAL1 LYRM7 MACROD1 MAD2L1BP MAN1B1 MAN1C1 MAN2B1 MANBAL MAP3K14 MAPK8 MARCHF3 MATN1 MBIP MBOAT2 MBP MCAM MCTP1 MED11 METTL22 METTL25 METTL6 MFSD2B MGAT4A MIGA2 MIMS2 MIOS MIP MMAB MMP1 MMP9 MOCS1 MPDU1 MPDZ MPPED1 MPV17L2 MPZL1 MRPS27 MRPS28 MRPS33 MRRF MRTO4 MS4A6A MSRB3 MT3 MTERF1 MTFR1 MTFR2 MTG2 MTRR MUL1 MYH6 MYLIP NAGLU NALF2 NAPG NCAPH2 NCF1 NDC1 NDOR1 NDUFB5 NDUFB8 NECTIN3 NEO1 NFKBIZ NGB NHERF4 NKX2-4 NLRP10 NOTCH4 NPNT NPRL3 NR4A2 NR5A1 NRP2 NT5DC3 NTRK2 NUCB2 NUDT18 NUDT19 NXNL1 OLFML2B OLFML3 ORMDL1 OSBPL11 OXA1L P3H2 PACC1 PAM16 PANX2 PAPPA2 PAQR3 PBLD PCDH15 PDGFRB PDK2 PDZD4 PEF1 PEX1 PFDN4 PFKFB2 PGAP2 PGGT1B PHF23 PIBF1 PIGF PIGN PIP5KL1 PIWIL1 PKDCC PKN1 PLA2G12B PLA2R1 PLEKHS1 PLG PMP2 PNKD PNPO POFUT2 POGLUT2 POLD4 POLE4 POMGNT1 PPIH PPP1R11 PPT1 PPWD1 PRDX1 PRKCD PRKCSH PRLR PRMT2 PRMT9 PROS1 PRR5 PRRG3 PRRG4 PRSS22 PSTK PTCD1 PTGER4 PTGES3L-AARSD1 PTGS2 PTPDC1 PTPN2 PTPN5 PTPN6 PTRH2 PVR PYURF QTGAL RAB11FIP5 RAB15 RAB22A RAB24 RABAC1 RAC2 RAP2A RASGRP4 RASSF2 RASSF6 RAVER1 RBIS RBKS RBP5 RCVRN RFC2 RFPL1 RFWD3 RGL1 RGS2 RGS21 RHBDD2 RHBDL1 RHOBTB2 RHOV RIMS4 RIPK4 RIPOR3 RMP64 RNF144B RNF217 RNF34 ROBO3 RPP40 RPRML RPS19BP1 RPS6KL1 RPTOR RRAGB RSKR RSPO3 S100A13 SACK1G SCARB2 SCFD2 SCN10A SCO1 SCO2 SCP2 SDHD SEMA3F SEMA6B SERPINA10 SERPINH1 SETD6 SEZ6L SFXN4 SGK2 SHFL SHISA3 SHQ1 SIM1 SIRT4 SIX3 SLBP SLC10A7 SLC12A9 SLC15A4 SLC16A13 SLC17A2 SLC22A31 SLC22A8 SLC25A33 SLC33A1 SLC34A2 SLC35B4 SLC35C1 SLC35F3 SLC35F6 SLC38A3 SLC45A2 SLC5A10 SLC5A8 SLC5A9 SLC60A2 SLC6A15 SLC6A17 SLC7A3 SLC7A4 SLCO3A1 SLCO4A1 SMIM7 SMIM8 SNRPB2 SNRPD2 SNTG1 SNX8 SORCS2 SPART SPCS3 SPI1 SPOCK2 SPTSSA SRBD1 SREK1IP1 SRI SRSF7 STAB2 STX8 STXBP4 SULT2B1 SUZ12 SVOPL SYNGR3 SYS1 SYT6 SYT7 TACR3 TADA2B TAF10 TAF5L TAF9 TAFA3 TAPT1 TBC1D19 TBC1D30 TBC1D31 TBCC TBL2 TCF19 TCIRG1 TCP11L1 TENT5C TERB1 TFB1M TGFB1 TGFBRAP1 TGM2 THAP2 THAP3 THEM6 THEMIS2 THY1 TIAM2 TIMCC TIMM17B TIMM50 TIMM8A TINF2 TM4SF19 TM4SF20 TM7SF2 TMC5 TMED1 TMEM108 TMEM125 TMEM131L TMEM135 TMEM144 TMEM14A TMEM200A TMEM229B TMEM256 TMEM260 TMEM63C TMEM69 TMOD1 TMOD4 TMTC2 TNFAIP1 TNPO3 TOPAZ1 TOX4 TPGS2 TPI1 TRIM55 TRIM62 TRIP12 TRIP4 TRMT13 TRPV2 TSEN54 TSLIG2 TSPAN9 TSR3 TST TSTD1 TTC31 TTC33 TTPA TTPAL TTYH1 TUBB6 TUBGCP4 TWSG1 TXNL4A TXNRD2 UAP1L1 UBA1 UBA2 UBR7 UCK2 UMPS UQCC2 VAMP7 VAV3 VCAN VSIR VWA2 WBP2NL WDFY4 WDR48 WDR59 WFS1 WIPF2 WIPI2 WNT11 WNT3A WNT7A WRAP73 WT1 XKR5 YEATS4 ZC3HC1 ZCCHC10 ZDHHC15 ZDHHC3 ZDHHC4 ZFYVE27 ZMYM2 ZNF384 ZNF385D ZNF446 ZNF512 ZNF668 ZNHIT2
Column: 41598_2020_72750_MOESM3_ESM.xlsx-Sheet1-Unnamed_8
Caption: Supplementary Table

Genes (13): ALOX5 AMDHD2 ARHGAP21 BAIAP2L1 CP CTC1 GRB2 IFFO2 NRP2 OGA PANX2 RPTOR WDFY4
Column: 41598_2020_72750_MOESM3_ESM.xlsx-Sheet1-Unnamed_18
Caption: Supplementary Table

Paper: PMC7518243
